Paper: PMC7732606
Source: Rummagene, which extracts columns of genes from supplementary tables. Genes are given as human symbols even where the study used another organism, and not in the table's order.

Column: fgene-11-586814.nxml--Gene_symbol
Caption: and fasta base sequences. The basic characteristics of the eight circRNAs are listed in **Table 1**  Basic characteristics of the eight differentially expressed circRNAsEXOC6BRBMS2SOX13CRIM1LDB2FOXP1
Genes (6): CRIM1 EXOC6B SOX13 LDB2 FOXP1 RBMS2
